Paper: PMC5553384
Gene lists read by software from the paper's tables and supplementary files (Rummagene). Names were converted to human gene symbols, whatever the organism studied; row order is not kept.

Column: evx140.nxml--Unnamed_0
Caption: the “Trimmed” consensus derived from a map using only identical and nonoverlapping scaffolds (see **table 2**)  Comparison of De Novo Genome Assembly and BEAT Methods for Reconstruction of Aye-Aye Gene Coding Regions Using the Same Shotgun Sequence Read Data for Both MethodsGeneCDH23KCNQ4OTOFPCDH15PJVKSLC26A5TMC1
Genes (7): CDH23 KCNQ4 OTOF PCDH15 PJVK SLC26A5 TMC1
